Paper: PMC4370217
Source: Rummagene, which extracts columns of genes from supplementary tables. Genes are given as human symbols even where the study used another organism, and not in the table's order.

Column: elife05098s003.docx-0-TABLE_3
Caption: One Plus Real-Time PCR system (Life Technologies). For a list of primer sequences see **Supplementary file 3**  Primer sequences.DOI: http://dx.doi.org/10.7554/eLife.05098.027
Genes (15): CDX2, FOXA2, FOXJ1, HHEX, HOPX, ID2, MYCN, NKX2-1, PAX8, PDPN, PDX1, SCGB1A1, SFTPC, SOX2, SOX9
